Paper: PMC7473213
Gene lists read by software from the paper's tables and supplementary files (Rummagene). Names were converted to human gene symbols, whatever the organism studied; row order is not kept.

Column: TEMI_A_1799723_SM4659.xlsx-sign_hif_covid_txn_Uninf_48h-Ensembl_ID
Caption: Supplimentary_Data_1.xlsx  Click here for additional data file
Genes (61): ACBD7 ADAMTS9 AK4 AKR1C1 ALDOC ANKH APBB2 B3GALT1 BHLHE40 COTL1 CPNE2 DLK1 EEPD1 EPHA2 EYA4 FBLN7 FERMT1 FGFR1 FGL1 FRMD4B FURIN FZD1 GALNT16 GPC3 GPNMB HBEGF HRAS IGFBP4 IL27RA IQCE JAK1 KIAA1549 LIMK1 LINGO1 LTBP1 LTBP4 MAML2 MCAM MGAT5 MICAL2 MT1E MT2A MTARC2 NUAK1 ONECUT2 PDK3 PRKCA PRSS35 RAPGEF4 RGS13 SLC16A14 SLC7A2 SPARCL1 SPRY1 SRGAP1 ST3GAL1 THBS1 TMC6 TMEM45A TMT1B ZFYVE9

Column: TEMI_A_1799723_SM4659.xlsx-sign_hif_covid_txn_Uninf_48h-Gene_name
Caption: Supplimentary_Data_1.xlsx  Click here for additional data file
Genes (60): ACBD7 ADAMTS9 AK4 AKR1C1 ALDOC ANKH APBB2 B3GALT1 BHLHE40 COTL1 CPNE2 DLK1 EEPD1 EPHA2 EYA4 FBLN7 FERMT1 FGFR1 FGL1 FRMD4B FURIN FZD1 GALNT16 GPC3 GPNMB HBEGF HRAS IGFBP4 IL27RA IQCE JAK1 KIAA1549 LIMK1 LINGO1 LTBP1 LTBP4 MAML2 MCAM MGAT5 MICAL2 MT1E MT2A NUAK1 ONECUT2 PDK3 PRKCA PRSS35 RAPGEF4 RGS13 SLC16A14 SLC7A2 SPARCL1 SPRY1 SRGAP1 ST3GAL1 THBS1 TMC6 TMEM45A TMT1B ZFYVE9

Column: TEMI_A_1799723_SM4659.xlsx-48vs72-Ensembl_ID; TEMI_A_1799723_SM4659.xlsx-48vs72-Gene_name
Caption: Supplimentary_Data_1.xlsx  Click here for additional data file
Genes (305): AARS2 ACSL1 ACSS2 ADGRG6 AGTRAP AKAP6 AKR1C1 AKR1C3 ALDOA ALKBH7 AMDHD2 ANO4 APRT ARHGAP33 ARHGEF1 ARID3A ASPNAT ATAD3A ATP13A1 ATP2B4 ATP7A BACH2 BAD BAG3 BAHCC1 BBLN BCAT2 BCL2L12 BCL7C BHLHE40 BMF BSG C1orf159 C9orf72 CACNA1H CAPG CAPN15 CASP4 CCDC106 CCDC124 CCDC28B CCDC61 CD151 CD47 CDC42EP4 CEP112 CHCHD6 CHLSN CHTF18 CLCN5 CLGN COL26A1 COMTD1 CORO1B COTL1 CREB5 CROCC CRYBG3 CSRNP1 CTH CTHRC1 CTXN1 CXADR DDC DENND5B DMXL2 DNAH14 DNPH1 DPM3 DVL1 EFHD2 ENKD1 ENPP2 EPHB4 EPN1 EPS15 ERF ETFB ETS2 EVI5 EXOSC5 FAAP100 FBXL14 FBXW5 FCSK FGL1 FHIP2A FKBP8 FLNC FLRT3 FRRS1 FURIN FZD1 FZD2 FZD6 GAL GALK1 GCLM GCNT2 GNAQ GPAA1 GPC3 GPR158 GSDMD H2AJ HBEGF HFM1 HMG20B HRAS HSPB1 HSPG2 ID1 IGFBP4 IL13RA1 IL1R1 IL6ST IMPDH1 IQCE IRF2BP1 IRF3 ISOC2 ISYNA1 ITPR2 JADE2 JAZF1 JOSD2 KALRN KATNB1 KIF5C KIFC3 KLHL36 LAGE3 LAMA4 LAMTOR4 LIMD2 LIMK1 LINGO1 LMF2 LONP1 LRP3 LRRC45 LYZ LZTR1 LZTS2 MAP2K5 MAPK8 MBNL2 MCOLN1 MDK MGAT5 MGLL MIF MRPL28 MRPL4 MRPL55 MSI1 MT1E MT1F MT2A MTA1 MTARC2 MTUS1 NAB2 NCAM2 NCOA1 NCR3LG1 NDUFA13 NDUFB7 NDUFS7 NDUFS8 NELFA NFIB NME4 NOAZFP NOTCH2 NTHL1 NUAK1 NUBP2 NUDT1 PACSIN3 PAFAH1B3 PAG1 PAK4 PAM PAPSS2 PARP14 PARP4 PDE4B PDIA5 PDLIM7 PDZRN3 PEX16 PFKL PIDD1 PLBD1 PLEKHA6 PLEKHH3 PLEKHJ1 PMVK POLR2L POLRMT PPARG PPDPF PPM1L PPP1R14A PPP1R16A PPP1R35 PPP1R37 PRKCSH PRR12 PSEN2 PSMG4 PTEN PTGES2 PTPRK PUS1 QTRT1 RAI14 RAMP1 RAPGEF4 RASEF RB1CC1 RBM42 RBPMS2 RECQL4 REEP4 RHOT2 RHPN2 RNF126 RNF152 RNF166 RNH1 RNPEPL1 ROBO2 ROBO3 RPL36 RPS28 RPS6KA4 RPS9 SARS2 SCGN SCRIB SDC1 SDC2 SEMA3D SERPINH1 SESTD1 SH3GLB1 SIPA1 SIVA1 SIX5 SLC19A1 SLC1A3 SLC25A22 SLC2A4RG SLC38A10 SLC47A1 SLC7A2 SMAD3 SMO SNX14 SORBS1 SORBS3 SPARCL1 SPATA6 SPHK1 SPSB4 SSBP4 STX10 SYCP2 SYNGR2 TARBP2 TENM1 TERT TFAP4 TFPI THAP4 TIMM13 TLN2 TMC6 TMEM161A TMEM45A TMT1B TONSL TOR2A TRABD TRAPPC6A TRIM47 TRMT1 TRMT61A TSPAN18 TSPAN4 UBXN11 WDR18 WDR24 WDR90 WWTR1 XYLT2 ZBTB45 ZIC2 ZNF574 ZNF598 ZNF787 ZNF83 ZZZ3
